Paper: PMC11046856
Source: Rummagene, which extracts columns of genes from supplementary tables. Genes are given as human symbols even where the study used another organism, and not in the table's order.

Column: 12964_2024_Article_1623.nxml-Table_1-Signaling_Pathway
Genes (10): SNAI2, TNF, IL6, FN1, IVL, TGFB1, ACTA2, FGF2, IL4, VEGFA

Column: 12964_2024_Article_1623.nxml-Table_2-Wound_healing_phase
Genes (17): MMP9, VEGFA, TGFB1, SNAI1, FN1, MYC, MMP7, TIMP1, ARG1, IL10, AXIN2, FGF2, VIM, EDN1, ACTA2, EGFR, CCN4
